Paper: PMC11222649
Source: Rummagene, which extracts columns of genes from supplementary tables. Genes are given as human symbols even where the study used another organism, and not in the table's order.

Column: Table_1.XLSX-Sheet1-Symbol; Table_2.XLSX-Sheet1-Symbol; Table_3.xlsx-Sheet1-Symbol
Genes (37): ABCC1, ABCC3, ABCC5, ADAM17, AGER, CACNB2, CAMK4, CCNE2, CD36, CPQ, CPT1A, F2RL1, FCER1A, GAA, GRIN3A, GSTM1, GSTM2, IL10RA, IL15, IMPA1, KCNH2, LY96, MAPK9, MMP1, MMP9, NOS3, P2RX7, P4HTM, PPP5C, PTGDS, RB1, SIRT1, SLC16A1, SLC22A4, SLC29A1, SOAT1, TG

Column: Table_3.xlsx-Sheet2-id_exposure
Genes (1428): A2M, ABAT, ABCA1, ABCA2, ABCA7, ABCC1, ABCC2, ABCC3, ABCC4, ABCC5, ABCC6, ABCG1, ABCG2, ABHD12, ABI3BP, ACACA, ACACB, ACLY, ACP1, ACP2, ACP3, ACP5, ACP6, ACTN1, ACTN4, ACVR2A, ACVR2B, ACVRL1, ADA, ADA2, ADAM10, ADAM12, ADAM17, ADAM28, ADAM9, ADAMDEC1, ADAMTS1, ADAMTS10, ADAMTS13, ADAMTS17, ADAMTS2, ADAMTS5, ADAMTS6, ADAMTSL4, ADGRE2, ADGRE3, ADGRG1, ADGRG3, ADGRL1, ADHFE1, ADK, ADM, ADM2, ADORA1, ADORA2A, ADORA3, ADRB1, AEBP1, AGA, AGER, AHR, AKR1B1, AKR1C1, AKR1C2, AKR1C3, AKT1, ALCAM, ALDH16A1, ALDH1B1, ALDH5A1, ALDH7A1, ALDH8A1, ALDH9A1, ALOX12, ALOX15, ALOX15B, ALOX5, ALOX5AP, ALPL, AMH, AMPD3, ANG, ANGPT1, ANGPTL6, ANKK1, ANPEP, ANTXR2, ANXA1, ANXA2, AOAH, AOC1, APAF1, APEX1, APH1B, APOA2, APOBEC3A, APOBEC3G, APOD, APOL1, APP, ARSA, ARSG, ASGR1, ASIC1, ATF1, ATG4B, ATG4C, ATIC, ATP1A4, ATP1B1, ATP1B2, ATP2A1, ATP2A3, ATP2C2, ATP7B, ATRAID, AURKB, AXIN2, AXL, AZIN1, B4GALT1, BACE1, BACE2, BAMBI, BCAT1, BCR, BICD1, BIRC5, BLK, BLM, BMP1, BMP6, BMPR1A, BMPR2, BPI, BRD2, BRD3, BRSK1, BSG, BST1, BTN3A1, BTN3A2, BTNL8, C1QA, C1QB, C1QC, C1QTNF6, C1RL, C3, C3AR1, C4A, C4B, C4BPA, C4BPB, C5, C8G, CA6, CA8, CACNA1A, CACNA1E, CACNA1H, CACNA2D3, CACNB2, CACNB3, CACNB4, CACNG6, CALCRL, CALM3, CAMK1D, CAMK2D, CAMK4, CAMKK2, CAPN1, CAPN2, CAPNS1, CAPZA2, CARM1, CASP3, CASP6, CASP7, CASP8, CASP9, CAT, CBLN3, CBR1, CBR3, CCDC3, CCL23, CCL4, CCNA1, CCNA2, CCNB1, CCND1, CCND2, CCND3, CCNE1, CCNE2, CCR1, CCR2, CCR3, CCR4, CCR5, CCR6, CCR8, CCR9, CCRL2, CD101, CD109, CD151, CD160, CD163L1, CD164, CD177, CD1A, CD200R1, CD207, CD209, CD22, CD226, CD244, CD247, CD27, CD274, CD300C, CD300E, CD300LB, CD300LD, CD320, CD33, CD36, CD37, CD4, CD40, CD44, CD47, CD48, CD5, CD52, CD53, CD55, CD59, CD6, CD63, CD68, CD70, CD79B, CD81, CD82, CD83, CD84, CD86, CD8A, CD9, CD93, CD96, CDA, CDC25B, CDC42, CDC42BPA, CDC42BPB, CDC7, CDCP1, CDH1, CDH13, CDH2, CDK10, CDK11B, CDK12, CDK13, CDK14, CDK19, CDK5R1, CDKL1, CDKN1A, CEL, CELA1, CELSR2, CES1, CETP, CFD, CHI3L1, CHI3L2, CHL1, CHRNA2, CHRNB1, CHRNE, CHST11, CHST13, CHST8, CHSY1, CLCN1, CLCN2, CLEC10A, CLEC11A, CLEC3B, CLEC4C, CLK4, CMKLR1, CNGA1, COCH, COL11A2, COL13A1, COL18A1, COL23A1, COL26A1, COL4A1, COL5A3, COL6A1, COL6A2, COL9A3, COLQ, COMT, COPA, COQ8A, COQ8B, CORIN, COXFA4, CPA3, CPA5, CPAMD8, CPM, CPQ, CPT1A, CPT1B, CPT2, CR1, CR1L, CR2, CREG1, CRIM1, CRISP2, CRISP3, CRISPLD2, CRTAM, CRTAP, CSF1R, CSF2RB, CSK, CSNK1E, CSNK2A2, CST3, CST7, CTBS, CTRC, CTSA, CTSB, CTSC, CTSD, CTSG, CTSH, CTSL, CTSS, CTSW, CTSZ, CX3CR1, CXCL10, CXCL16, CXCL5, CXCL8, CXCL9, CXCR6, CYB5R3, CYP1B1, CYP24A1, CYP26B1, CYP27A1, CYP2D6, CYP2S1, CYP4F12, CYP4F22, CYP4F3, CYP4V2, CYTL1, DAGLA, DAGLB, DAPK1, DAPK2, DBH, DCLK2, DCPS, DDO, DDOST, DDR1, DEAF1, DEFA3, DGCR6, DHFR, DHODH, DHRS1, DHRS12, DHRS3, DHRS4, DHRS4L2, DHRS7B, DHRS9, DKK3, DLK1, DMPK, DNASE1, DNASE1L3, DNMT1, DNMT3A, DPP4, DPP7, DPP9, DPYD, DRAXIN, DRD4, DST, DSTYK, DYRK1A, DYRK4, EBPL, ECE1, ECM1, ECRG4, EDEM2, EDN3, EFEMP2, EFTUD2, EGLN1, EGLN2, EGLN3, EHMT1, EIF2AK1, EIF2AK2, EIF2AK4, EIF4H, ELOVL6, EMC10, EMILIN2, ENC1, ENG, ENGASE, ENPP2, ENTPD1, EP300, EPAS1, EPDR1, EPHA1, EPHA4, EPHB1, EPHB2, EPHB3, EPHB4, EPHB6, EPHX1, EPHX2, ERAP1, ERBB2, ERCC5, ERN1, ERO1A, ESR1, ESR2, EVI2B, F11R, F13A1, F2R, F2RL1, F2RL3, F5, FAAH, FAM20A, FAM20C, FAM3B, FARS2, FAS, FASN, FBLN5, FBN1, FBN2, FBP1, FCAR, FCER1A, FCER2, FCGBP, FCGR2B, FCGR2C, FCGR3B, FCN1, FCRL2, FCRL5, FCRL6, FDFT1, FES, FFAR3, FGFBP2, FGFR2, FGFR4, FGFRL1, FGL2, FKBP11, FKBP15, FKBP1A, FKBP1B, FKBP9, FKRP, FKTN, FLT1, FLT4, FMO4, FMO5, FN1, FNTB, FPR1, FPR2, FPR3, FSTL1, FSTL3, FSTL4, FUCA1, FURIN, FXYD2, FYN, GAA, GABBR1, GALC, GALK1, GALNS, GALNT1, GALNT2, GAPDH, GART, GAS6, GBA2, GCK, GCLC, GDF15, GFM2, GFPT1, GGCX, GGH, GGT1, GHRL, GLB1, GLO1, GLUL, GNAS, GNLY, GNPTG, GNS, GPA33, GPD2, GPER1, GPM6A, GPNMB, GPR141, GPR146, GPR160, GPR161, GPR162, GPR19, GPR25, GPR27, GPR35, GPR42, GPR55, GPR65, GPR83, GPR84, GPX1, GPX3, GPX4, GPX7, GREM2, GRIK4, GRIN3A, GRIN3B, GRK4, GRK5, GRN, GSK3B, GSN, GSTM1, GSTM2, GSTM3, GSTM4, GSTM5, GSTO2, GSTT1, GSTZ1, GUCY1A1, GUCY2C, GYPA, GYPB, GYPC, GYPE, GZMB, GZMM, H3-3A, H3C2, H3C6, H4C16, H4C5, H4C8, H6PD, HAPLN3, HBEGF, HCAR1, HCAR3, HCK, HDAC10, HDAC4, HDGF, HEBP1, HIPK3, HKDC1, HLA-A, HLA-B, HLA-C, HLA-DOB, HLA-DPA1, HLA-DPB1, HLA-DQA2, HLA-DRB1, HLA-DRB5, HLCS, HNMT, HP, HPD, HPGD, HPSE, HRAS, HS3ST1, HSD17B11, HSD17B14, HSD17B3, HSP90AA1, HSPA1B, HSPH1, HTR6, HTRA1, HTRA3, ICAM1, ICAM2, ICAM3, ICOS, ICOSLG, IDO1, IFITM1, IFNAR1, IFNAR2, IFNG, IFNGR1, IFNGR2, IGF1R, IGFBP2, IGFBP3, IGFBP4, IGFBP7, IGSF11, IGSF8, IKBKE, IL10, IL10RA, IL10RB, IL11RA, IL12RB1, IL12RB2, IL15, IL15RA, IL17RA, IL17RB, IL17RC, IL18R1, IL18RAP, IL1R1, IL1R2, IL1RAP, IL1RN, IL2RA, IL2RB, IL32, IL33R, IL40, IL4R, IL7R, IMPA1, IMPA2, INHBB, INSL3, INSR, IRAK2, IRAK3, ITGA1, ITGA2, ITGA4, ITGA9, ITGAD, ITGAE, ITGAL, ITGAM, ITGAV, ITGAX, ITGB1, ITGB2, ITGB3, ITIH2, ITK, ITLN1, ITPR1, ITPR2, ITPR3, IVNS1ABP, JAK2, JAML, KALRN, KAT2B, KBTBD11, KBTBD2, KBTBD8, KCNA6, KCNE1, KCNH2, KCNH8, KCNJ10, KCNJ15, KCNK13, KCNK17, KCNK6, KCNK7, KCNMA1, KCNN4, KCNQ5, KCNT1, KDM1B, KDM4C, KDSR, KHK, KIR2DL1, KIR2DS4, KIR3DL1, KIR3DL2, KISS1R, KL, KLHL12, KLHL18, KLHL24, KLHL26, KLHL29, KLHL30, KLHL35, KLHL36, KLHL5, KLHL6, KLHL7, KLHL8, KLHL9, KLK1, KLKB1, KLRB1, KLRC1, KLRC2, KLRD1, KMO, KSR1, KYNU, LACTB, LAIR1, LAIR2, LAMA5, LAMC1, LAMC3, LAP3, LATS2, LCN8, LEPR, LGALS1, LGALS8, LGALS9, LGMN, LGR4, LGR6, LIG1, LILRA1, LILRA2, LILRA3, LILRA4, LILRA5, LILRA6, LILRB1, LILRB2, LILRB4, LILRB5, LIMK1, LIPA, LIPC, LIPN, LMAN1, LMCD1, LMNA, LMTK1, LMTK2, LNPEP, LOXL2, LPAR1, LPAR2, LPAR3, LPAR5, LPL, LRPAP1, LRRC4, LRRC4B, LRRK1, LRRK2, LRRN1, LSS, LTA, LTA4H, LTB, LTB4R, LTBP2, LTBP3, LTBP4, LTBR, LY75, LY86, LY9, LY96, LYG1, LYN, LYPD5, LYZ, M6PR, MAG, MAK, MAN1B1, MAN2B1, MAP2K1, MAP2K2, MAP2K5, MAP3K11, MAP3K2, MAP3K5, MAP3K7, MAP3K8, MAP3K9, MAP4K5, MAPK1, MAPK14, MAPK8, MAPK9, MARK3, MARK4, MAST2, MAST3, MAST4, MASTL, MATK, MATN2, MBNL1, MBTPS1, MC1R, MCL1, MCOLN1, MCOLN2, MCOLN3, MDM2, MERTK, METAP2, MFGE8, MFNG, MGAM, MGAT4A, MGMT, MGP, MGST2, MGST3, MIF, MINK1, MKNK1, MKNK2, MLKL, MLX, MLYCD, MME, MMEL1, MMP1, MMP14, MMP24, MMP25, MMP9, MMRN1, MPO, MPZL3, MRGPRE, MSR1, MTAP, MTOR, MUC1, MUC4, MVD, MYLK4, MYO3B, NAAA, NAGA, NAGLU, NAMPT, NAPSA, NAT1, NAXE, NBL1, NCAM1, NCEH1, NCOA3, NCOR2, NCR3, NDFIP1, NECTIN2, NECTIN3, NEGR1, NEK1, NEK11, NEK6, NELL2, NENF, NEU1, NFKB1, NFKBIA, NID1, NKTR, NLRP3, NMB, NMT1, NMUR1, NOD2, NOS3, NOTCH4, NPC1, NQO2, NR1H3, NR2C1, NR2F6, NR6A1, NRBP1, NRG1, NRP1, NRXN1, NT5E, NTNG1, NTSR1, NUAK1, NUAK2, NUCB1, NUCB2, NUP62, OAS1, OBSCN, ODC1, OLFM4, OPN3, OPRL1, ORM1, ORM2, OVGP1, OXER1, P2RX1, P2RX4, P2RX5, P2RX6, P2RX7, P2RY12, P2RY13, P2RY14, P3H1, P4HTM, PAK1, PAK2, PAK4, PAM, PARP1, PARP2, PARP4, PASK, PCOLCE2, PCSK5, PCSK7, PCYOX1L, PDCD1, PDCD1LG2, PDCD4, PDE1B, PDE2A, PDE3B, PDE4A, PDE4B, PDE4D, PDE6D, PDE6H, PDE8B, PDE9A, PDF, PDGFB, PDGFC, PDGFD, PDIA6, PDK1, PEAK1, PEPD, PGGT1B, PGLYRP1, PGLYRP2, PHKG1, PI16, PI3, PIGF, PIGK, PIGT, PIK3C2A, PIK3R1, PIM1, PINK1, PIP5K1C, PKD2, PKN1, PLA2G12A, PLA2G4A, PLA2G4B, PLA2G6, PLBD1, PLBD2, PLCG2, PLD1, PLD2, PLEK, PLIN2, PLK2, PLOD1, PLSCR1, PLTP, PLXNC1, PMP22, PNP, PODN, POGLUT1, POMC, PON2, POR, PPARG, PPAT, PPIA, PPIE, PPIF, PPIL1, PPIL2, PPIL3, PPOX, PPP3CA, PPP5C, PPWD1, PRADC1, PRCP, PRG4, PRKAB1, PRKCA, PRKCB, PRKCD, PRKCE, PRKCQ, PRKCZ, PRKD1, PRKD2, PRKD3, PRLR, PRMT3, PRNP, PROC, PROCR, PROK2, PROZ, PRPF4, PRR29, PRR4, PRSS22, PRSS36, PRTN3, PSAP, PSEN1, PSEN2, PSMA2, PSMB1, PSMB11, PSMB3, PSMB8, PSMB9, PSMG3, PTGDR, PTGDR2, PTGDS, PTGER2, PTGFR, PTGFRN, PTGIR, PTK2, PTK2B, PTP4A1, PTPN1, PTPN12, PTPN13, PTPN2, PTPN22, PTPN7, PTPRA, PTPRB, PTPRJ, PTPRS, PVR, PXDN, PZP, QDPR, QSOX1, RAF1, RAMP1, RAMP3, RASGRP3, RB1, RBBP9, RCE1, RECQL, RGS12, RHD, RIOK1, RIPK1, RIPK4, RLN1, RNASE1, RNASE2, RNASE3, RNASE6, RNASET2, RNLS, RNPEP, ROCK2, RORA, RPS6KA1, RPS6KA2, RPS6KA4, RPS6KA5, RPS6KL1, RRM1, RSPO4, RTN3, RTN4, RXFP2, RYK, RYR2, S100A12, S100A13, S100B, S1PR1, S1PR3, S1PR4, S1PR5, SAE1, SBK1, SCARB1, SCD5, SCGB1C1, SCGB3A1, SCGB3A2, SCN8A, SCN9A, SCNN1A, SCP2, SELENOS, SELL, SELP, SELPLG, SEMA3A, SEMA3C, SEMA4B, SEMA4D, SEMG1, SENP6, SENP7, SERPINA1, SERPINB1, SERPINB10, SERPINB6, SERPINB8, SERPINB9, SERPINE2, SERPINF1, SERPINF2, SERPINI1, SF3B3, SFRP2, SFRP5, SFTPB, SFTPD, SGK1, SGSH, SHISA2, SIDT2, SIGLEC10, SIGLEC11, SIGLEC12, SIGLEC5, SIGLEC6, SIGLEC7, SIGLEC9, SIGMAR1, SIK1, SIK2, SIRPA, SIRPB1, SIRPG, SIRT1, SIRT3, SLAMF1, SLAMF7, SLAMF8, SLC12A3, SLC12A7, SLC12A9, SLC15A2, SLC16A1, SLC18A1, SLC19A1, SLC1A3, SLC1A7, SLC22A1, SLC22A15, SLC22A16, SLC22A17, SLC22A31, SLC22A4, SLC22A5, SLC27A1, SLC29A1, SLC29A3, SLC2A1, SLC2A5, SLC40A1, SLC41A2, SLC5A11, SLC5A3, SLC67A1, SLC6A12, SLC6A16, SLC6A6, SLC6A9, SLC7A5, SLC7A7, SLC7A8, SLC9A3, SLCO3A1, SLCO4C1, SLK, SMAD3, SMPD2, SMPDL3A, SMPDL3B, SNAP29, SNCA, SNRK, SOAT1, SOD2, SPACA3, SPARC, SPHK1, SPINK2, SPINT1, SPINT2, SPOCK2, SPP1, SPX, SRD5A1, SRD5A3, SRGN, SRPK1, SRPK2, SSR1, SSTR3, ST14, ST3GAL1, ST3GAL3, ST3GAL4, ST6GAL1, STAT6, STIM2, STK10, STK11, STK17B, STK24, STK32B, STK32C, STK33, STK39, STYK1, SULT2B1, SUMF1, SYK, TACR2, TAF1A, TAFA1, TAOK3, TAPBPL, TBK1, TBXAS1, TCN2, TEC, TEK, TEX101, TEX14, TFF3, TFRC, TG, TGFA, TGFBI, TGFBR2, TGM1, TGM3, THBD, THBS2, THNSL2, THRA, TIMP2, TKT, TLR2, TLR3, TLR4, TLR5, TM2D1, TMED9, TMEM9B, TMIGD2, TNF, TNFAIP6, TNFRSF10A, TNFRSF10B, TNFRSF10C, TNFRSF10D, TNFRSF11A, TNFRSF14, TNFRSF18, TNFRSF1A, TNFRSF1B, TNFRSF9, TNFSF10, TNFSF12, TNFSF13, TNFSF14, TNFSF4, TNFSF8, TNIK, TNXB, TOP1MT, TPCN2, TPMT, TPO, TPP1, TPSAB1, TPSD1, TRAP1, TREM1, TRIB3, TRIO, TRPC1, TRPC3, TRPC6, TRPM2, TRPM4, TRPM6, TRPV2, TRPV4, TSHR, TSPEAR, TSPO, TUBA1B, TUBB2A, TUBB4A, TUBB6, TUBE1, TWSG1, TXK, TXN, TXNDC12, TXNRD1, TXNRD2, TYK2, TYMP, UCHL1, UGCG, UGT2B11, UGT2B17, ULK2, ULK3, ULK4, UMPS, UPK3A, USP47, UTS2, UTS2B, VAMP1, VAMP8, VASH1, VCL, VCP, VDR, VEGFA, VIPR1, VIPR2, VIT, VKORC1, VKORC1L1, VMO1, VPREB1, VRK1, VRK2, VSIG2, VSIR, VSTM1, VWF, WDR1, WDR5, WEE1, WFIKKN1, WNK2, WNT11, WNT7A, XCL1, XCL2, XCR1, XYLT1, YWHAG, ZP3
